Paper: PMC10601116
Source: Rummagene, which extracts columns of genes from supplementary tables. Genes are given as human symbols even where the study used another organism, and not in the table's order.

Column: 12870_2023_Article_4503.nxml--Number
Caption: and slope were selected. The details of the 35 quadrats are shown in Table **7**  Basic information on the 35 Danxia stones sampledD1D2D3D4D5D6D7D8D9D10D11D12
Genes (7): ACKR2, CENPX, DIO2, DIO3, MAB21L3, UBA7, USE1
